Paper: PMC3993943
Source: Rummagene, which extracts columns of genes from supplementary tables. Genes are given as human symbols even where the study used another organism, and not in the table's order.

Column: ar400275a.nxml--monofunctional_DNA_glycosylases
Genes (5): SMUG1, TDG, MPG, MUTYH, MBD4
